Gene lists read by software from the paper's tables and supplementary files (Rummagene). Names were converted to human gene symbols, whatever the organism studied; row order is not kept.

Genes (444): G6PC2 ANKRD27 OLFM4 URGCP PTPRS ECEL1 SERPINE1 NOTCH1 PRR35 FAM124A COL6A2 OXTR XPO7 EOGT RDH5 TBXT TRRAP KIF7 MYCBPAP VARS1 FN3K LFNG ITSN2 SPAG9 ARSD PER3 MT-ND3 NOTCH4 TBP MYO3A ZNF597 OR4K13 BCCIP NACA FAT1 HTD2 FSIP2 CASKIN2 BRD10 COL7A1 DMPK MCM4 GXYLT1 ATAT1 PLXND1 WNK1 CEP170B MT-ATP6 SPAG1 RAB11FIP5 AIM2 COL17A1 GPR3 ALKBH2 POLN PAPLN TOP3B EFCAB5 NUP205 LAMB3 CFAP221 ECT2 MYO18A KLC1 MUC22 TXLNB MSL1 KIFC2 CACNA2D4 PROC HERC1 LMBRD2 IQGAP2 ZNF415 MAP4 FOXO6 EPN2 KDM6B TAAR9 TAPBPL KLHL29 TRMT9B MMADHC RBFOX1 ZNF665 PER2 TRPM7 ZNF132 MUC3A DUS3L WWOX ZNF318 ZNF195 ALMS1 PRR30 SYNJ1 POP1 KCP DSG4 MMEL1 BNC1 CYC1 ATAD5 MCTS2 BRD2 GPLD1 OR4C5 LYST SLC6A18 SV2B ARL16 KDM3A VWA3A ADAMTSL4 TYMP TESK1 TANGO2 KIF18B ATP8B1 ATXN1 RIPOR2 LDB3 SMCR8 CLSTN2 SHARPIN CD96 CCSER1 BST1 PDCD1 SLC13A5 LCE2B TCOF1 E2F1 ATXN2 NPTX2 UBXN11 MUC12 ZNF718 DNAH17 MTTP MT-ND2 TOPBP1 MUC16 MYO15B TGM4 OR2L8 LZTR1 CBR1 GMPR2 CNGB3 CBARP ZNF573 FCRLB USP37 ERICH3 BBS12 INPP5F PCDH12 PFKFB3 ASPDH MT-CYB GPR179 DENND4C PKD1L1 ANKRD13C ACTRT1 MUC17 PAQR3 KRTAP5-5 METTL3 NEK5 AADACL4 ITGB1 OR8G5 OR8U1 EMC10 ZNF354C MT-ND4 SMURF1 MGAM2 KIF25 NAAA ZSCAN22 BTD OR13G1 IL11RA TMUB2 CCM2L CYB5R5 FBXO21 PFN2 LINGO3 FDFT1 CCDC180 ASTE1 ERVW-1 GSE1 MAGEC1 APBB2 RTTN LGR6 NCOR2 PML SH2B2 C6 SEMA4B TMEM253 MUC6 HAL PPP2R3A HNRNPM ITGB2 TRIM35 TNIP2 FSTL5 KCNAB1 NELFA NLRP14 ICAM4 CDH26 NEDD1 KLRF2 MTCH2 ZNF93 ATAD2 ASCL4 FNDC1 CELSR2 FHIP1A HDGF MYL6B S100A14 CHRNB2 GORASP1 APC2 LHX8 FCN1 LAMC2 ANGPTL8 MYO16 TROAP CNN2 LRP2 MT-ND5 SNPH ATXN3 POM121L2 VPS13C KCNC2 GOLIM4 PRIM2 TTN SLC22A16 PCGF2 SLC26A2 APOL4 STXBP2 ITPR3 ZNF138 TMEM247 HEATR1 C14orf39 LRRC55 ZC3H18 CELSR3 SFI1 HMOX2 ITPRIP KRT10 ITPRIPL2 CCDC90B ALDH3A1 KLK1 ATN1 MYBBP1A SLITRK5 MSI1 IGFALS CDC27 ADAMTS13 FBN3 MANEA MT-ND6 ACOX2 COQ9 FAM13A CTDSP2 C9orf50 SMG5 VCAN TTC39A OPRM1 EFCAB6 KY RRP15 FADS6 MT-CO3 LOXHD1 PTX4 ABAT KMT2D RMND1 LRRC70 DSP ZGRF1 HRCT1 CDHR5 AAGAB HSPB7 TBC1D24 PSMD12 NEXN USH2A LECT2 MYH7 DHRS11 MYH6 ABCA13 ARAP1 LRRFIP2 RNF39 KCNMA1 CACNA1H SLC4A3 HTR3A PLCZ1 RBM15B VCF2 BIRC3 HCLS1 PARP10 ANPEP ARHGEF40 VAT1L APPL2 USF3 ZNF257 MICAL2 NRDC MEX3A EDC4 SLC12A3 LUC7L TMEM127 MROH2B RSPH6A SCART1 ABCB5 KCTD15 PLEKHA6 GMIP NABP2 IMPACT LAMA5 RASA1 CDH22 PLEKHN1 TRIP12 STN1 KRTAP1-3 MEGF10 MAGI1 SLC27A1 DACH1 ADCY5 LAMC1 BACH1 GPX4 GOT1L1 CEP89 MUC2 SPHK1 WDR11 KIAA1217 NAT10 ATRX CDH23 KAT14 ZSCAN18 E2F4 C1QTNF5 PPM1D ADAT1 ORAI3 PLEKHG6 PCSK5 SYSRN ECD ASPN MEOX1 DBNL MYO1D TAS2R46 NID2 OR11H7 GOLGA5 CTBP2 KLHL21 MAN2A2 LNP1 RNF10 HEATR5A PCDHA12 DISC1 PNPLA1 ANXA7 PERCC1 MEFV LRP5 TRIM54 OTOGL PRSS53 NFATC1 MAP3K9 ZNF41 SEMA5B MCF2L KMT2B NRBP1 TENT5A ECPAS C21orf58 HYCC1 MRPL21 SYNE1 SCFD1 RP1L1 USP29 IGFN1 GSPT1 PUM3 NOB1 STEAP2 COL2A1 SLC12A5 ATP11A OR4C3 NR1I3 IL17RC C19orf33 LURAP1L WFDC8 ATPAF2 CRACR2A
Column: mmc5.xlsx-Sheet1-Supplementary_Table_3_The_daw_data_individual_genewise_of_whole-exome_sequencing_analysis; mmc6.xlsx-Sheet1-Supplementary_Table_4_The_raw_data_individual_variants_of_whole-exome_sequencing_analysis

Genes (437): MUC17 SHARPIN LRRFIP2 EFCAB6 TAPBPL DUS3L MT-ATP6 URGCP GPX4 MROH2B ZNF132 COL6A2 ABCA13 ADAMTS13 ARL16 MT-ND4 LFNG BTD MEX3A CTDSP2 PRSS53 C1QTNF5 AADACL4 MEFV TESK1 CCDC180 CDH26 APPL2 WDR11 CYB5R5 ARAP1 MANEA SEMA4B HSPB7 HNRNPM PLEKHG6 DSP ICAM4 MYH6 FCRLB OR13G1 LRRC70 KLHL21 CDH22 LRP2 LURAP1L GMIP OLFM4 MYH7 FAM124A SH2B2 TCOF1 TMEM127 GOLIM4 CACNA2D4 POM121L2 APOL4 PLEKHN1 MYO16 RRP15 HEATR5A NRDC ACOX2 CYC1 MMEL1 SLC12A3 METTL3 KRTAP1-3 ATP8B1 TTN IGFALS ATP11A EFCAB5 PKD1L1 ACTRT1 ZNF718 GPLD1 MYCBPAP PFN2 TAAR9 XPO7 C21orf58 ZGRF1 NLRP14 HEATR1 BNC1 RASA1 ZNF665 MAP3K9 KCNC2 KLC1 ECEL1 TGM4 RMND1 KCTD15 HCLS1 PFKFB3 VWA3A IQGAP2 BST1 TRMT9B ATAD2 MCF2L TTC39A TROAP MYO3A STEAP2 ORAI3 KDM6B PCDHA12 ZNF573 LAMC1 ZNF354C BRD2 NOTCH4 VPS13C LOXHD1 DISC1 LAMA5 LZTR1 SYNE1 CASKIN2 LAMB3 LNP1 PROC LRP5 PLCZ1 LAMC2 CRACR2A VARS1 CCM2L ECT2 ZC3H18 APBB2 SYSRN ADAT1 ZNF597 TMUB2 VCAN SPAG1 MAP4 TOP3B KMT2B MAGI1 SLC6A18 CEP89 PDCD1 NEK5 NAT10 IL11RA GXYLT1 ZNF195 ZSCAN22 KIF18B NEDD1 WWOX EDC4 TMEM253 ITPRIP SPAG9 OR8G5 RBM15B ATXN2 FHIP1A CHRNB2 LGR6 ERVW-1 HERC1 KRTAP5-5 BACH1 FSIP2 EMC10 BCCIP MT-CO3 OR11H7 LYST MAN2A2 SFI1 PUM3 IGFN1 PAQR3 PRR35 C6 ZNF41 LRRC55 ABAT KAT14 ASTE1 MMADHC RNF39 NEXN RP1L1 E2F1 CDHR5 SLC4A3 INPP5F TAS2R46 PTPRS PER2 CACNA1H LHX8 MYO1D RAB11FIP5 KIF7 SMCR8 ATAD5 TMEM247 CLSTN2 MTCH2 POLN MT-ND2 RDH5 HRCT1 GPR3 NFATC1 KDM3A HAL UBXN11 TNIP2 TRIM35 ITSN2 CBR1 NRBP1 KLK1 ALDH3A1 FAT1 MT-ND5 NCOR2 TOPBP1 LDB3 AIM2 PPM1D KIFC2 TENT5A MUC16 KY SLC13A5 MYL6B HMOX2 KIAA1217 ZNF415 MYBBP1A MGAM2 CNGB3 GSPT1 ANPEP MYO18A KIF25 GPR179 FCN1 OR2L8 FSTL5 PLEKHA6 POP1 S100A14 BRD10 OR8U1 MSI1 EPN2 SLC27A1 HTR3A ATRX DACH1 FBXO21 WFDC8 CCDC90B MAGEC1 PLXND1 SMURF1 WNK1 LUC7L SYNJ1 GOT1L1 HTD2 NOTCH1 DSG4 MCM4 GOLGA5 CD96 NACA ZNF93 MICAL2 TBXT RTTN SCART1 OR4K13 C19orf33 ITPR3 ANKRD13C HDGF PCGF2 RSPH6A TRIP12 NABP2 G6PC2 ZNF138 ERICH3 PPP2R3A LECT2 SERPINE1 FADS6 KMT2D GORASP1 MEGF10 GSE1 KLHL29 APC2 BBS12 LMBRD2 FN3K CFAP221 CTBP2 CEP170B MCTS2 DENND4C PERCC1 ATAT1 CELSR2 MT-CYB PML VAT1L ITPRIPL2 PSMD12 ANXA7 NOB1 FNDC1 TANGO2 CCSER1 ABCB5 MUC3A USP29 MRPL21 MYO15B DMPK ANKRD27 ATXN1 TBC1D24 IMPACT ITGB1 NID2 ZSCAN18 CDC27 SLC22A16 ECD USP37 BIRC3 E2F4 HYCC1 NUP205 NELFA ASPN TBP ARHGEF40 CELSR3 ITGB2 RNF10 MT-ND3 CNN2 NAAA DBNL TYMP ALKBH2 EOGT ADAMTSL4 ZNF318 NR1I3 COL7A1 PRR30 ASPDH USF3 LCE2B KCNMA1 TXLNB C14orf39 CDH23 MT-ND6 SMG5 MUC22 SPHK1 TRPM7 STN1 PNPLA1 SEMA5B RBFOX1 FBN3 ALMS1 MTTP MSL1 ADCY5 ATXN3 TRIM54 KRT10 OXTR PCDH12 ASCL4 ANGPTL8 SCFD1 VCF2 SLC26A2 PER3 KCNAB1 FOXO6 ATN1 NPTX2 STXBP2 MUC12 FDFT1 DHRS11 PTX4 KLRF2 USH2A GMPR2 ECPAS COQ9 ATPAF2 COL17A1 KCP MUC6 ARSD LINGO3 RIPOR2 SLC12A5 TRRAP OR4C5 IL17RC SNPH OTOGL PAPLN FAM13A AAGAB MUC2 PCSK5 SLITRK5 COL2A1 DNAH17 SV2B MEOX1
Column: mmc6.xlsx-Sheet1-Unnamed_36

Paper: PMC11231591
